Paper: PMC5663069 (part 2 of 2)
Source: Rummagene, which extracts columns of genes from supplementary tables. Genes are given as human symbols even where the study used another organism, and not in the table's order.

Column: 13059_2017_1329_MOESM2_ESM.xlsx-170927_Final_Table_tsv-gene_body_anti_gene_id
Caption: transcriptional read-throughs were filtered out (see “Methods”). Using a running sum algorithm, we defined 1**2**  Antisense transcripts. (XLSX 1601 kb)
Genes (1218): AAK1 AASDH ABHD17C ABR ACLY ACSL4 ACSM3 ACTB ACTN1 ACTR1B ACTR3 ACYP2 ADAM9 ADAMTS1 ADAMTS14 ADGRB1 ADGRE3 ADH6 ADISSP ADM ADPRS ADSS2 AEN AFAP1 AFF1 AFF3 AGAP1 AGAP3 AGO2 AGPAT1 AGPS AHNAK AHRR AIDA AKT3 ALDH1A2 ALDOA AMFR AMN AMN1 AMOTL2 AMZ2 ANKDD1B ANKH ANKLE2 ANKRD11 ANKRD28 ANKRD50 ANP32B ANP32E ANXA5 AOPEP AP1G1 AP3B1 APLP2 APMAP APP ARAP1 ARF1 ARFGEF1 ARHGAP26 ARHGAP5 ARHGEF1 ARHGEF10 ARHGEF17 ARHGEF19 ARHGEF2 ARHGEF3 ARHGEF35 ARID3A ARIH1 ARL6IP6 ARMC5 ARNT2 ARRDC3 ARSB ARSD ARSJ ASH1L ASH2L ASMTL ATAD3A ATF1 ATF3 ATP2C1 ATP5F1E ATP6V0E2 ATXN2 AXL B3GLCT BABAM2 BACH1 BASP1 BAZ1A BAZ2B BBC3 BCAR1 BCAS3 BCL7B BCL9L BCLAF1 BCOR BIN1 BIRC2 BIRC6 BLCAP BLOC1S6 BMPR1B BNC2 BNIP3L BOC BRD2 BRPF3 BRWD1 BSG BTAF1 BTBD9 BTG2 BTRC C12orf57 C12orf75 C19orf12 C1RL C1orf159 C1orf198 C9orf40 CACNA1C CACNB1 CACYBP CALB1 CALD1 CALR CAMK2D CANX CAP1 CAP2 CAPN15 CAPRIN1 CASC3 CAST CAV1 CAVIN1 CAVIN3 CBLL1 CBX4 CCDC110 CCDC174 CCDC80 CCDC88B CCDC9 CCNB3 CCND1 CCNL1 CCNT2 CCNY CD109 CD2BP2 CD36 CD38 CD59 CD63 CD81 CDC37 CDC42EP3 CDH11 CDH2 CDK13 CDK14 CDK6 CDKN2C CDPF1 CDYL CENPH CEP135 CEP170 CES2 CFAP251 CFLAR CHCHD5 CHD6 CHD9 CHEK1 CHID1 CHKB CHLSN CHORDC1 CHRAC1 CHRNB3 CHST3 CIC CITED2 CLASP1 CLCN7 CLMB CLMP CLN8 CMPK1 CNN3 CNNM4 CNOT12 CNOT2 CNR2 COL16A1 COL1A1 COL1A2 COL4A1 COL5A1 COL6A1 COL6A3 COMMD10 COMT COPG2 COPS8 COQ10B CORO1C COX7A2 CPEB2 CREB1 CREB3L1 CREBBP CROCC CRPPA CSGALNACT2 CTBP1 CTF1 CTIF CTNNAL1 CTTN CUL1 CXXC5 CYB5R2 CYFIP2 CYP20A1 CYP27C1 CYRIB CZIB DAB2IP DAP DARS1 DBN1 DBNL DCLK1 DCTD DDAH1 DDR1 DDR2 DDX17 DDX5 DDX50 DDX56 DEFB107B DELE1 DENND2C DENND3 DERA DGKH DGKI DHCR7 DHRS4 DHX30 DICER1 DIDO1 DLEC1 DLG2 DLGAP1 DLX1 DMAC2L DMWD DNAJA2 DNAJB6 DNAJC13 DNM1L DNM2 DNM3 DOCK5 DOT1L DPH5 DPP3 DPP9 DPYSL2 DSE DSP DST DUSP12 DUSP4 DUSP6 DYM DYNC1LI1 DYNLL1 DYRK1A DYSF E2F3 EDA2R EDARADD EFHC1 EFNB1 EGFR EIF3A EIF3D EIF4A2 EIF4B EIF4G2 EIF4G3 EIF5 ELL2 ELP6 EML1 EMSY ENG ENO1 ENO3 ENTREP3 EOGT EP300 EPS8L2 ERC1 ERCC6L2 EREG ERLIN1 ETV2 EVC EXTL2 FAF2 FAM120B FAM135A FAM13B FAM174B FAM174C FAM177A1 FANK1 FASN FAT1 FBLN2 FBXL13 FBXL17 FBXL19 FBXO5 FBXO7 FCHO2 FCRLB FER FGFRL1 FHIP2A FKBP1A FLII FMN2 FMNL1 FN1 FNBP4 FNDC3A FOSL2 FOXC2 FOXD2 FOXJ2 FOXJ3 FOXO3 FOXO6 FOXP1 FRK FRMD6 FSTL1 FSTL3 FUBP3 FURIN FXYD7 GAB2 GABPB1 GABPB2 GABRB3 GADD45A GANAB GART GATA2 GBE1 GCC2 GIPC2 GLI2 GLI3 GLIS2 GLRA2 GLRX5 GLTPD2 GMEB2 GNA13 GNAI3 GNB2 GOLGB1 GOLPH3 GPATCH3 GPBP1 GPD2 GPHRB GPR107 GPR176 GREM1 GRIN2D GSDMD GSK3B GSS GTF2A1 GULP1 H1-0 H3-3A HAPSTR1 HCFC1 HDAC11 HDAC7 HDAC9 HECTD2 HELZ HERC3 HERPUD2 HES5 HEXIM2 HFM1 HHAT HHEX HIC1 HIPK2 HIPK3 HIVEP1 HIVEP2 HIVEP3 HK2 HM13 HMGB1 HMGB2 HMGB3 HMGN2 HMGN3 HNRNPA0 HNRNPA3 HNRNPD HNRNPF HNRNPH1 HNRNPL HNRNPM HNRNPR HNRNPU HOMER3 HOXB2 HOXD11 HSP90AA1 HSPA4 HSPA8 HSPH1 HUNK IER2 IFIT5 IFITM2 IFNAR1 IFT140 IFT54 IGF2 IGF2BP1 IGFBP6 IKZF1 IL11 IL15 IL1R2 IL3RA IL6ST ILRUN IMP3 IMP4 ING1 INPP5B INTS6 IPO5 IPPK IREB2 IRF2BPL IRX3 ISL1 ISLR2 ITFG2 ITGAM ITGB1 IWS1 JAK1 JUN JUND KANSL1 KAT6B KAZALD1 KCNH1 KCNQ1 KCTD1 KCTD13 KCTD15 KDM2B KDM4C KDM5B KDM7A KDSR KEAP1 KHDC1 KIF23 KIF27 KIFC1 KLF10 KLF11 KLF16 KLF7 KLHL21 KMT2D KRABD5 KRCC1 KRT19 LAMP1 LARP1 LATS2 LAYN LCA5 LEKR1 LEMD2 LGALS1 LIMD2 LINC02798 LMF1 LOXL1 LOXL2 LPP LPXN LRCOL1 LRRC59 LRRFIP2 LSM14A LTB LUZP1 LZTS2 MACROH2A1 MAD1L1 MAD2L1 MADCAM1 MAFG MAGI2 MAGOHB MAMLD1 MAP1B MAP3K13 MAP3K2 MAP3K20 MAP3K4 MAP3K6 MAP4 MAP4K4 MAP7D1 MAPK8IP3 MARK4 MARVELD1 MASP1 MATN1 MAZ MBD6 MBNL1 MBNL3 MCAM MCL1 MCUB MDM2 MDN1 MED13 MED24 MEGF6 MEIS2 MERTK METRNL METTL15 METTL21A MEX3B MEX3D MFHAS1 MFSD1 MGAT1 MGRN1 MGST1 MIB2 MICAL3 MICALL1 MICB MIDEAS MIS18BP1 MMAA MMADHC MMP17 MMP25 MNT MOSMO MPDU1 MPP7 MPPED1 MPV17 MRC2 MRGPRF MRPL18 MRPL36 MSL2 MTCL1 MTCL2 MTIF3 MTREX MUC12 MVB12A MYADM MYBL1 MYG1 MYNN MYO10 MYO1B MYO1C MYO1D MYO1F MYOZ2 NAA35 NAALADL2 NACC2 NAGK NAIP NANP NARF NAV1 NAV2 NBEA NBPF20 NCOR1 NDST1 NDST3 NDUFS4 NDUFV3 NECTIN2 NECTIN3 NEK9 NELFA NEXN NFATC4 NFIA NFIC NFKB2 NFKBIA NFKBID NFKBIZ NFYC NHSL1 NID1 NINJ2 NIPA1 NIPBL NKAIN3 NLRC5 NME4 NME6 NMNAT2 NNT NOM1 NOP2 NOP56 NOTCH1 NOTCH2 NPM1 NPTN NR2C2 NR2F2 NR6A1 NRBP1 NRP1 NRP2 NRSN2 NSD1 NTM NUAK1 NUBP1 NUCLEOLIN NUDT2 NUDT5 NUP153 NUTF2 NUTM2D NUTM2E OBSCN OSBPL3 OTUD5 P4HA2 PALS2 PAN3 PANK1 PANK2 PANX1 PAPOLA PARG PARP12 PARP16 PARVB PBRM1 PCBP1 PCED1B PCIF1 PCNA PCOLCE PDCD6IP PDE1C PDE4DIP PDE5A PDE8A PDLIM7 PDPK1 PDS5B PDXDC1 PDXK PDZRN3 PEMT PEX26 PFKFB3 PFKL PGRMC2 PHF12 PHF19 PHKA2 PHLDA1 PHLDA2 PHLDA3 PHLDB1 PHLDB2 PHLPP1 PICALM PIEZO1 PIH1D1 PIK3C2A PIP5K1C PIPOX PITPNB PKM PKP3 PLCD1 PLEC PLEKHG4 PLEKHN1 PLK2 PLXNB3 PMP22 PNISR PNN PNPLA3 PNRC1 PODNL1 POGZ POLE4 POLH POLR1H POLR3E POLRMT POM121L2 PPFIBP1 PPIG PPM1A PPM1D PPM1F PPM1L PPP1R12A PPP1R15A PPP1R15B PPP1R18 PPP1R26 PPP1R9B PPP2R3B PPP4R1 PPP4R3A PPP6R3 PRC1 PRDM11 PRDM5 PRICKLE3 PRKAR2A PRKG1 PRPF8 PRRC2C PRSS23 PRXL2C PSCA PTBP1 PTBP3 PTCH1 PTDSS2 PTK7 PTMS PTP4A1 PTP4A2 PTPA PTPN18 PTPN2 PTPN23 PTPRC PTPRD PTPRM PTPRS PTPRU PUF60 PWWP3A PXDC1 PXDN PXN PYGO1 QARS1 RAB11A RAB11B RAB14 RAB33B RAB35 RAB6A RABEP2 RAD21L1 RAD51 RAD9A RAI1 RANBP9 RAP1GAP2 RAP2C RASA3 RASAL2 RASSF1 RASSF3 RASSF4 RAVER1 RB1 RB1CC1 RBM15 RBM25 RBM26 RBM39 RBM47 RBM6 RBMS1 RCC2 RCOR3 REEP3 RELB RET RFX1 RFX2 RGPD5 RGPD6 RGS3 RHBDF2 RHOB RIC8A RIPK1 RIPOR2 RLF RNASEH1 RNF139 RNF145 RNF168 RNF217 RNF220 RNF4 RNFT2 RNLS RNPC3 RNPEP ROCK2 RPL10 RPL11 RPL27 RPL27A RPL3 RPL30 RPL8 RPN1 RPS29 RPS3 RPS5 RPTOR RRAS2 RRM1 RRM2 RS1 RTF1 RTL8B RUFY3 RUMY1 RUMY2 RUNDC3B RUNX1 RUSF1 RXRA S100A10 S100A2 SAE1 SANBR SAP130 SART3 SATB2 SBF2 SCAF4 SCAF8 SCAND3 SCN8A SCRN1 SDC1 SDCBP2 SDK2 SEC11A SEC61G SEC63 SEH1L SEMA3F SEMA4B SEMA4C SENP5 SENP7 SEPTIN11 SEPTIN9 SERPINE1 SERPINH1 SERTAD2 SERTAD4 SET SETD3 SF1 SF3B1 SF3B2 SGCE SGK1 SGMS1 SH2B1 SH3BP4 SH3PXD2A SH3RF3 SHC1 SHF SIAH1 SIGIRR SIN3A SIPA1L3 SIX1 SIX5 SKIDA1 SLAIN2 SLBP SLC12A2 SLC16A1 SLC17A5 SLC20A1 SLC25A24 SLC26A6 SLC35A3 SLC35B3 SLC35F5 SLC36A4 SLC38A1 SLC43A2 SLC6A9 SLC8A1 SLF2 SLFN12 SMARCC1 SMC6 SMG7 SMIM20 SNRPA1 SOCS2 SP1 SP3 SPAG7 SPATA18 SPCS3 SPG7 SPHK1 SPPL2A SPRY4 SRCAP SREBF1 SREK1 SRF SRGAP2B SRP54 SRP72 SRRM1 SRRM2 SRSF1 SRSF11 SRSF5 SRSF6 SSBP2 SSBP3 SSC4D SSH1 SSTR1 ST3GAL1 STAG1 STAG2 STARD7 STIP1 STK10 STK24 STK3 STRIP1 STT3A STX18 STX4 SUMO2 SUPT5H SUPT6H SVEP1 SYNCRIP SYNGAP1 SYNJ2 SYT5 TAB2 TACC1 TACC2 TAF11 TAGLN2 TAPT1 TARBP2 TARDBP TBC1D14 TBC1D2 TBPL1 TBX18 TBX3 TBX5 TCF25 TDRD3 TEAD1 TENM3 TEP1 TES TEX9 TFAP2A TFAP2C TGFB1I1 TGIF1 TGOLN2 THADA THSD4 TIAL1 TJP1 TLK2 TLN1 TLN2 TLNRD1 TMCO1 TMEM11 TMEM131 TMEM161B TMEM167B TMEM18 TMEM237 TMEM267 TMEM43 TMEM87B TMEM9B TMSB15B TMTC4 TNFRSF10B TNIP1 TNK2 TNRC18 TNS1 TOB2 TOP1 TOP6BL TP53I13 TPBG TPD52L1 TPD52L2 TPM1 TPM2 TPM4 TPRA1 TRERF1 TRHDE TRIM39 TRIM5 TRIM69 TRIM8 TRIO TRPC3 TRPM3 TRRAP TSC22D1 TSEN15 TSG101 TSNAXIP1 TSPAN4 TSPAN5 TSPOAP1 TSR1 TTC32 TTC39C TTC6 TUBA1C TULP3 TUSC1 TUT7 TWIST1 TWIST2 TXNDC11 TXNL4A TXNRD2 UBA2 UBA6 UBC UBE2D3 UBLCP1 UBP1 UBQLN1 UFM1 UFSP2 UGDH ULK2 UNC45B UPK3B UQCRC2 USP3 USP4 USP48 USP5 UTP18 UTRN VAC14 VAMP5 VAV2 VCP VDAC1 VEGFA VEGFC VILL VIM VMP1 VPS13B VPS26A VPS26C VPS28 VSIG10L WAC WAPL WARS2 WASF1 WASL WBP11 WDR27 WDR37 WDR5 WDR55 WDR74 WDR82 WNT5A WNT5B WSB2 WTIP WWTR1 XIRP2 XPNPEP3 XRN2 YAP1 YIPF6 YME1L1 YPEL5 YTHDC1 YWHAE YWHAZ YY1 ZBED5 ZBTB10 ZBTB35 ZBTB4 ZBTB46 ZBTB47 ZBTB7B ZC3H13 ZC3H6 ZCCHC24 ZDHHC8 ZEB1 ZFAND2A ZFAND3 ZFAT ZFHX3 ZFPM1 ZFR ZKSCAN2 ZMAT3 ZMIZ1 ZMYND8 ZNF124 ZNF143 ZNF225 ZNF232 ZNF248 ZNF263 ZNF274 ZNF292 ZNF367 ZNF428 ZNF451 ZNF460 ZNF469 ZNF487 ZNF496 ZNF518A ZNF529 ZNF532 ZNF574 ZNF668 ZNF674 ZNF703 ZNF706 ZNF710 ZNF76 ZNF775 ZNF785 ZNF827 ZPR1 ZSCAN5A ZSWIM4 ZSWIM5

Column: 13059_2017_1329_MOESM2_ESM.xlsx-170927_Final_Table_tsv-gene_body_anti_gene_name
Caption: transcriptional read-throughs were filtered out (see “Methods”). Using a running sum algorithm, we defined 1**2**  Antisense transcripts. (XLSX 1601 kb)
Genes (1233): AAK1 AASDH ABHD17C ABR ACLY ACSL4 ACSM3 ACTB ACTN1 ACTR1B ACTR3 ACYP2 ADAM9 ADAMTS1 ADAMTS14 ADGRB1 ADGRE3 ADH6 ADISSP ADM ADPRS ADSS2 AEN AFAP1 AFF1 AFF3 AGAP1 AGAP3 AGO2 AGPAT1 AGPS AHNAK AHRR AIDA AKT3 ALDH1A2 ALDOA AMFR AMN AMN1 AMOTL2 AMZ2 ANKDD1B ANKH ANKLE2 ANKRD11 ANKRD28 ANKRD34A ANKRD50 ANP32B ANP32E ANXA5 AOPEP AP1G1 AP3B1 APLP2 APMAP APP ARAP1 ARF1 ARFGEF1 ARHGAP23 ARHGAP26 ARHGAP5 ARHGEF1 ARHGEF10 ARHGEF17 ARHGEF19 ARHGEF2 ARHGEF3 ARHGEF35 ARID3A ARIH1 ARL6IP6 ARMC5 ARNT2 ARRDC3 ARSB ARSD ARSJ ASH1L ASH2L ASMTL ATAD3A ATF1 ATF3 ATP2C1 ATP5F1E ATP6V0E2 ATXN2 AXL B3GLCT BABAM2 BACH1 BASP1 BAZ1A BAZ2B BBC3 BCAR1 BCAS3 BCL7B BCL9L BCLAF1 BCOR BIN1 BIRC2 BIRC6 BLCAP BLOC1S6 BMPR1B BNC2 BNIP3L BOC BRD2 BRPF3 BRWD1 BSG BTAF1 BTBD9 BTG2 BTRC C12orf57 C12orf75 C19orf12 C1RL C1orf159 C1orf198 C9orf40 CACNA1C CACNB1 CACYBP CALB1 CALD1 CALR CAMK2D CANX CAP1 CAP2 CAPN15 CAPRIN1 CASC3 CAST CAV1 CAVIN1 CAVIN3 CBLL1 CBX4 CCDC110 CCDC174 CCDC80 CCDC88B CCDC9 CCNB3 CCND1 CCNL1 CCNT2 CCNY CD109 CD2BP2 CD36 CD38 CD59 CD63 CD81 CDC37 CDC42EP3 CDH11 CDH2 CDK13 CDK14 CDK6 CDKN2C CDPF1 CDYL CENPH CEP135 CEP170 CES2 CFAP251 CFLAR CHCHD5 CHD6 CHD9 CHEK1 CHID1 CHKB CHLSN CHORDC1 CHRAC1 CHRNB3 CHST3 CIC CITED2 CLASP1 CLCN7 CLMB CLMP CLN8 CMPK1 CNN3 CNNM4 CNOT12 CNOT2 CNR2 COL16A1 COL1A1 COL1A2 COL4A1 COL5A1 COL6A1 COL6A3 COMMD10 COMT COPG2 COPS8 COQ10B CORO1C COX7A2 CPEB2 CREB1 CREB3L1 CREBBP CROCC CRPPA CSGALNACT2 CTBP1 CTF1 CTIF CTNNAL1 CTTN CUL1 CXXC5 CYB5R2 CYFIP2 CYP20A1 CYP27C1 CYRIB CZIB DAB2IP DAP DARS1 DBN1 DBNL DCLK1 DCTD DDAH1 DDR1 DDR2 DDX17 DDX5 DDX50 DDX56 DEFB107B DELE1 DENND2C DENND3 DERA DGKH DGKI DHCR7 DHRS4 DHX30 DICER1 DIDO1 DLEC1 DLG2 DLGAP1 DLX1 DMAC2L DMWD DNAJA2 DNAJB6 DNAJC13 DNM1L DNM2 DNM3 DOCK5 DOT1L DPH5 DPP3 DPP9 DPYSL2 DSE DSP DST DUSP12 DUSP4 DUSP6 DYM DYNC1LI1 DYNLL1 DYRK1A DYSF E2F3 EDA2R EDARADD EFHC1 EFNB1 EGFR EIF3A EIF3D EIF4A2 EIF4B EIF4G2 EIF4G3 EIF5 ELL2 ELP6 EML1 EMSY ENG ENO1 ENO3 ENTREP3 EOGT EP300 EPS8L2 ERC1 ERCC6L2 EREG ERLIN1 ETV2 EVC EXTL2 FAF2 FAM120B FAM135A FAM13B FAM174B FAM174C FAM177A1 FAM47E-STBD1 FANK1 FASN FAT1 FBLN2 FBXL13 FBXL17 FBXL19 FBXO5 FBXO7 FCHO2 FCRLB FER FGFRL1 FHIP2A FKBP1A FLII FMN2 FMNL1 FN1 FNBP4 FNDC3A FOSL2 FOXC2 FOXD2 FOXJ2 FOXJ3 FOXO3 FOXO6 FOXP1 FRK FRMD6 FSTL1 FSTL3 FUBP3 FURIN FXYD7 GAB2 GABPB1 GABPB2 GABRB3 GADD45A GANAB GART GATA2 GBE1 GCC2 GGNBP2 GIPC2 GLI2 GLI3 GLIS2 GLRA2 GLRX5 GLTPD2 GMEB2 GNA13 GNAI3 GNB2 GOLGB1 GOLPH3 GPATCH3 GPBP1 GPD2 GPHRB GPR107 GPR176 GREM1 GRIN2D GSDMD GSK3B GSS GTF2A1 GULP1 H1-0 H3-3A HAPSTR1 HCFC1 HDAC11 HDAC7 HDAC9 HECTD2 HELZ HERC3 HERPUD2 HES5 HEXIM2 HFM1 HHAT HHEX HIC1 HIPK2 HIPK3 HIVEP1 HIVEP2 HIVEP3 HK2 HM13 HMGB1 HMGB2 HMGB3 HMGN2 HMGN3 HNRNPA0 HNRNPA3 HNRNPD HNRNPF HNRNPH1 HNRNPL HNRNPM HNRNPR HNRNPU HOMER3 HOMEZ HOXB2 HOXD11 HSP90AA1 HSPA4 HSPA8 HSPH1 HUNK IER2 IFIT5 IFITM2 IFNAR1 IFT140 IFT54 IGF2 IGF2BP1 IGFBP6 IKZF1 IL11 IL15 IL1R2 IL3RA IL6ST ILRUN IMP3 IMP4 ING1 INPP5B INTS6 IPO5 IPPK IQCJ-SCHIP1 IREB2 IRF2BPL IRX3 ISL1 ISLR2 ITFG2 ITGAM ITGB1 IWS1 JAK1 JUN JUND KANSL1 KAT6B KAZALD1 KCNH1 KCNQ1 KCTD1 KCTD13 KCTD15 KDM2B KDM4C KDM5B KDM7A KDSR KEAP1 KHDC1 KIF23 KIF27 KIFC1 KLF10 KLF11 KLF16 KLF7 KLHL21 KMT2D KRABD5 KRCC1 KRT19 LAMP1 LARP1 LATS2 LAYN LCA5 LEKR1 LEMD2 LGALS1 LIMD2 LMF1 LOXL1 LOXL2 LPP LPXN LRCOL1 LRRC59 LRRFIP2 LSM14A LTB LUZP1 LZTS2 MACROH2A1 MAD1L1 MAD2L1 MADCAM1 MAFG MAGI2 MAGOHB MAMLD1 MAP1B MAP3K13 MAP3K2 MAP3K20 MAP3K4 MAP3K6 MAP4 MAP4K4 MAP7D1 MAPK8IP3 MARCKS MARK4 MARVELD1 MASP1 MATN1 MAZ MBD6 MBNL1 MBNL3 MCAM MCL1 MCUB MDM2 MDN1 MED13 MED24 MEGF6 MEIS2 MERTK METRNL METTL15 METTL21A MEX3B MEX3D MFHAS1 MFSD1 MGAT1 MGRN1 MGST1 MIB2 MICAL2 MICAL3 MICALL1 MICB MIDEAS MIS18BP1 MMAA MMADHC MMP17 MMP25 MNT MOSMO MPDU1 MPP7 MPPED1 MPV17 MRC2 MRGPRF MRPL18 MRPL36 MSL2 MTCL1 MTCL2 MTIF3 MTREX MUC12 MVB12A MYADM MYBL1 MYG1 MYNN MYO10 MYO1B MYO1C MYO1D MYO1F MYOZ2 NAA35 NAALADL2 NACC2 NAGK NAIP NANP NARF NAV1 NAV2 NBEA NBPF10 NBPF12 NBPF20 NBPF8 NCOR1 NDST1 NDST3 NDUFS4 NDUFV3 NECTIN2 NECTIN3 NEK9 NELFA NEXN NFATC4 NFIA NFIC NFKB2 NFKBIA NFKBID NFKBIZ NFYC NHSL1 NID1 NINJ2 NIPA1 NIPBL NKAIN3 NLRC5 NME4 NME6 NMNAT2 NNT NOM1 NOP2 NOP56 NOTCH1 NOTCH2 NPM1 NPTN NR2C2 NR2F2 NR6A1 NRBP1 NRP1 NRP2 NRSN2 NSD1 NTM NUAK1 NUBP1 NUCLEOLIN NUDT2 NUDT5 NUP153 NUTF2 NUTM2D NUTM2E OBSCN OSBPL3 OTUD5 P4HA2 PAN3 PANK1 PANK2 PANX1 PAPOLA PARG PARP12 PARP16 PARVB PBRM1 PCBP1 PCED1B PCIF1 PCNA PCOLCE PDCD6IP PDE1C PDE4DIP PDE5A PDE8A PDLIM7 PDPK1 PDS5B PDXDC1 PDXK PDZRN3 PEMT PEX26 PFKFB3 PFKL PGRMC2 PHF12 PHF19 PHKA2 PHLDA1 PHLDA2 PHLDA3 PHLDB1 PHLDB2 PHLPP1 PICALM PIEZO1 PIH1D1 PIK3C2A PIP5K1C PIPOX PITPNB PKM PKP3 PLCD1 PLEC PLEKHG4 PLEKHN1 PLK2 PLXNB3 PMP22 PNISR PNN PNPLA3 PNRC1 PODNL1 POGZ POLE4 POLH POLR1H POLR3E POLRMT POM121L2 PPFIBP1 PPIG PPM1A PPM1D PPM1F PPM1L PPP1R12A PPP1R15A PPP1R15B PPP1R18 PPP1R26 PPP1R9B PPP2R3B PPP4R1 PPP4R3A PPP4R3B PPP6R3 PRC1 PRDM11 PRDM5 PRICKLE3 PRKAR2A PRKG1 PRPF8 PRRC2C PRSS23 PRXL2C PSCA PTBP1 PTBP3 PTCH1 PTDSS2 PTK7 PTMS PTP4A1 PTP4A2 PTPA PTPN18 PTPN2 PTPN23 PTPRC PTPRD PTPRM PTPRS PTPRU PUF60 PXDC1 PXDN PXN PYGO1 RAB11A RAB11B RAB14 RAB33B RAB35 RAB6A RABEP2 RAD21L1 RAD51 RAD9A RAI1 RANBP9 RAP1GAP2 RAP2C RASA3 RASAL2 RASSF1 RASSF3 RASSF4 RAVER1 RB1 RB1CC1 RBM15 RBM25 RBM26 RBM39 RBM47 RBM6 RBMS1 RCC2 RCOR3 REEP3 RELB RET RFLNA RFX1 RFX2 RGPD5 RGPD6 RGS3 RHBDF2 RHOB RIC8A RIPK1 RIPOR2 RLF RNASEH1 RNF139 RNF145 RNF168 RNF217 RNF220 RNF4 RNFT2 RNLS RNPC3 RNPEP ROCK2 RPL10 RPL11 RPL27 RPL27A RPL3 RPL30 RPL8 RPN1 RPS29 RPS3 RPS5 RPTOR RRAS2 RRM1 RRM2 RS1 RTF1 RTL8B RUFY3 RUMY1 RUMY2 RUNDC3B RUNX1 RUSF1 RXRA S100A10 S100A2 SAE1 SANBR SAP130 SART3 SATB2 SBF2 SCAF4 SCAF8 SCAND3 SCN8A SCRN1 SDC1 SDCBP2 SDK2 SEC11A SEC61G SEC63 SEH1L SEMA3F SEMA4B SEMA4C SENP5 SENP7 SERPINE1 SERPINH1 SERTAD2 SERTAD4 SET SETD3 SF1 SF3B1 SF3B2 SGCE SGK1 SGMS1 SH2B1 SH3BP4 SH3PXD2A SH3RF3 SHC1 SHF SIAH1 SIGIRR SIN3A SIPA1L3 SIX1 SIX5 SKIDA1 SLAIN2 SLBP SLC12A2 SLC16A1 SLC17A5 SLC20A1 SLC25A24 SLC26A6 SLC35A3 SLC35B3 SLC35F5 SLC36A4 SLC38A1 SLC43A2 SLC6A9 SLC8A1 SLF2 SLFN12 SMARCC1 SMC6 SMG7 SMIM20 SNRPA1 SOCS2 SOD2 SP1 SP3 SPAG7 SPATA18 SPCS3 SPDYE6 SPG7 SPHK1 SPPL2A SPRY4 SRCAP SREBF1 SREK1 SRF SRGAP2B SRP54 SRP72 SRRM1 SRRM2 SRSF1 SRSF11 SRSF5 SRSF6 SSBP2 SSBP3 SSC4D SSH1 SSTR1 ST3GAL1 STAG1 STAG2 STARD7 STIP1 STK10 STK24 STK3 STRIP1 STT3A STX18 STX4 SUMO2 SUPT5H SUPT6H SVEP1 SYNCRIP SYNGAP1 SYNJ2 SYT5 TAB2 TACC1 TACC2 TAF11 TAGLN2 TAPT1 TARBP2 TARDBP TBC1D14 TBC1D2 TBPL1 TBX18 TBX3 TBX5 TCF25 TDRD3 TEAD1 TENM3 TEP1 TES TEX9 TFAP2A TFAP2C TGFB1I1 TGIF1 TGOLN2 THADA THSD4 TIAL1 TJP1 TLK2 TLN1 TLN2 TLNRD1 TMBIM4 TMCO1 TMEM11 TMEM131 TMEM161B TMEM167B TMEM18 TMEM237 TMEM267 TMEM43 TMEM87B TMEM9B TMSB15B TMTC4 TNFRSF10B TNIP1 TNK2 TNRC18 TNS1 TOB2 TOP1 TOP6BL TP53I13 TPBG TPD52L1 TPD52L2 TPM1 TPM2 TPM4 TPRA1 TRERF1 TRHDE TRIM39 TRIM5 TRIM69 TRIM8 TRIO TRPC3 TRPM3 TRRAP TSC22D1 TSEN15 TSG101 TSNAXIP1 TSPAN4 TSPAN5 TSPOAP1 TSR1 TTC32 TTC39C TTC6 TUBA1C TUBB3 TULP3 TUSC1 TUT7 TWIST1 TWIST2 TXNDC11 TXNL4A TXNRD2 UBA2 UBA6 UBC UBE2D3 UBLCP1 UBP1 UBQLN1 UFM1 UFSP2 UGDH UHRF1 ULK2 UNC45B UPK3B UQCRC2 USP3 USP4 USP48 USP5 UTP18 UTRN VAC14 VAMP5 VAV2 VCP VDAC1 VEGFA VEGFC VILL VIM VMP1 VN1R4 VPS13B VPS26A VPS26C VPS28 VSIG10L WAC WAPL WARS2 WASF1 WASL WBP11 WDR27 WDR37 WDR5 WDR55 WDR74 WDR82 WNT5A WNT5B WSB2 WTIP WWTR1 XIRP2 XPNPEP3 XRN2 YAP1 YIPF6 YME1L1 YPEL5 YTHDC1 YWHAE YWHAZ YY1 ZBED5 ZBTB10 ZBTB35 ZBTB4 ZBTB46 ZBTB47 ZBTB7B ZC3H13 ZC3H6 ZCCHC24 ZDHHC8 ZEB1 ZFAND2A ZFAND3 ZFAT ZFHX3 ZFPM1 ZFR ZKSCAN2 ZMAT3 ZMIZ1 ZMYND8 ZNF124 ZNF143 ZNF2 ZNF225 ZNF232 ZNF248 ZNF263 ZNF274 ZNF292 ZNF367 ZNF428 ZNF451 ZNF460 ZNF469 ZNF487 ZNF496 ZNF518A ZNF529 ZNF532 ZNF574 ZNF668 ZNF674 ZNF703 ZNF706 ZNF709 ZNF710 ZNF76 ZNF775 ZNF785 ZNF827 ZPR1 ZSCAN5A ZSWIM4 ZSWIM5

Column: 13059_2017_Article_1329.nxml--Gene
Caption: template to study inducible antisense transcription elsewhere. We performed a literature search for the 1**2**  NF-kappaB antisense transcripts after LPS treatment and HSV-1 infectionNFKB1NFKB2RELRELARELB
Genes (5): NFKB1 NFKB2 REL RELA RELB
